Paper: PMC9729252
Gene lists read by software from the paper's tables and supplementary files (Rummagene). Names were converted to human gene symbols, whatever the organism studied; row order is not kept.

Column: Table_1.xlsx-Supplementary_Table_2-Supplementary_Table_2_The_93_prognostic_genes_after_Univariate_Cox_regression_analysis
Caption: of the constructed LATPS for immunotherapy benefits. The detailed clinical characteristics are presented in **Supplementary Table 1**  Click here for additional data file
Genes (93): CD3G, CPA3, UBE2C, PRAME, TMEM100, C7, CEACAM8, C4BPA, MFAP4, NAPSA, CRYM, CD96, CD207, PIGR, CD1A, CACNA2D2, CD1C, APOH, C1orf116, SLC2A1, S100P, SFTPC, CD2, AURKB, INMT, KRT6A, ABCA3, TRAT1, MAMDC2, PLA2G1B, LRRC31, ABCA8, HOXD1, SFTPB, HABP2, CYP4B1, PGC, SUSD2, ROS1, SFTPA2, SLAMF6, SCGB1A1, HLF, PTPN13, SFTPA1, ADH1B, CD3D, TFF1, ATP13A4, CDC20, LYPD3, FCGBP, AGER, TPX2, LMO3, SCGB3A1, CPS1, KRT16, FMO5, HSD17B6, PRG4, SLC34A2, CDKL2, SCTR, ADAMTS8, GJB2, MS4A2, AQP4, EGLN3, CHRDL1, PEBP4, MS4A1, KRT6B, CPB2, VPREB3, FCER1A, SFTPD, GZMK, KCNJ15, TCF21, LRRK2, PTGDS, TMPRSS2, ALOX15B, CTSG, PI3, IRX2, KLRB1, CHIA, COL11A1, DPP4, LPL, BTNL9
